Paper: PMC12037601
Gene lists read by software from the paper's tables and supplementary files (Rummagene). Names were converted to human gene symbols, whatever the organism studied; row order is not kept.

Column: fdmed-06-1546295.nxml-Table_2-Gene
Genes (5): WNT3A, WNT11, RUNX2, BMP4, BMP2
